Paper: PMC10850135
Gene lists read by software from the paper's tables and supplementary files (Rummagene). Names were converted to human gene symbols, whatever the organism studied; row order is not kept.

Column: 41598_2024_53549_MOESM1_ESM.pdf-0-Gene
Genes (12): KLK1 GPR139 OPRK1 CCKBR FABP7 GPR12 CASR FFAR1 PRKCG IGF2 PCDH10 GPR50
